Paper: PMC10855454
Source: Rummagene, which extracts columns of genes from supplementary tables. Genes are given as human symbols even where the study used another organism, and not in the table's order.

Column: ijms-25-01825.nxml-Table_1-Target_Gene
Genes (6): CD36 ABCA1 ABCG1 MSR1 GAPDH OLR1
